Paper: PMC3774595
Source: Rummagene, which extracts columns of genes from supplementary tables. Genes are given as human symbols even where the study used another organism, and not in the table's order.

Column: v1.xml-Table_4-Gene
Genes (8): CXCL8 GADD45B GALC HSPA1B NSF RAB27A SLC35A1 STX7
